Paper: PMC6533346
Gene lists read by software from the paper's tables and supplementary files (Rummagene). Names were converted to human gene symbols, whatever the organism studied; row order is not kept.

Column: 12471_2019_1250_MOESM2_ESM.xlsx-Blad1-Unnamed_2
Caption: Supplementary File 2 Detected variants in the panels
Genes (88): ABCC9 ACTC1 ACTN2 AKAP9 ALPK3 ANK2 ANKRD1 ASPH BAG3 CACNA1C CACNA1D CACNA2D1 CACNB2 CALM1 CALR3 CASQ2 CAV3 CDH2 CRYAB CSRP3 CTNNA3 DES DPP6 DSC2 DSG2 DSP EMD FHL1 FHL2 FLNC GJA5 GLA GPD1L HCN4 JPH2 JUP KCNA5 KCNE1 KCNE2 KCNE3 KCNE5 KCNH2 KCNJ2 KCNJ5 KCNJ8 KCNQ1 LAMA4 LAMP2 LDB3 LMNA MIB1 MYBPC3 MYH6 MYH7 MYL2 MYL3 MYOZ2 MYPN NEXN NKX2-5 NPPA PKP2 PLN PPA2 PRDM16 PRKAG2 RANGRF RBM20 RYR2 SCN10A SCN1B SCN2B SCN3B SCN4B SCN5A SLMAP SNTA1 TCAP TMEM43 TNNC1 TNNI3 TNNT2 TPM1 TRDN TRPM4 TTN TTR VCL

Column: 12471_2019_1250_MOESM3_ESM.docx-0-Online_Supplementary_File_3_Detected_known_Dutch_founder_variants_and_other_recurrent_possible_founder_variants_all_class_5
Caption: Supplementary File 3 Detected known Dutch founder variants and other recurrent possible founder variants (all class 5)
Genes (13): DSP HCN4 LMNA MYBPC3 MYH7 MYL2 PKP2 PRKAG2 RBM20 SCN5A TNNI3 TNNT2 TTN
